Paper: PMC4250937
Source: Rummagene, which extracts columns of genes from supplementary tables. Genes are given as human symbols even where the study used another organism, and not in the table's order.

Column: v1.xml-Table_1-OverlappingGenes
Genes (16): PIK3CG, NSD3, ARHGAP32, USF3, HSP90AB1, MED12, TAF1, FANCA, CROCC, XCR1, LPP, GAS6, RGN, LCP1, PLCG1, KALRN

Column: v1.xml-Table_2-Gene
Genes (9): IL10RA, SORBS2, NKRF, CYP2B6, MIOX, CDYL, MMP19, SLC13A4, BICRAL
